Source: Rummagene, which extracts columns of genes from supplementary tables. Genes are given as human symbols even where the study used another organism, and not in the table's order.

Genes (33): STXBP4, CACNA1B, SLC24A3, RBM44, MTUS1, RUNX2, C1GALT1, B3GALT4, ANO4, STUM, SFMBT2, GLCCI1, CLEC4F, OTOF, APP, EMX2, DNAH14, DLG2, HEATR3, HECTD2, LRRIQ1, AHCTF1, SH3RF2, CDH13, ZNF536, EML1, KSR1, DGKG, CDK14, EPDR1, SCAP, LAMA2, SLC44A1
Column: 41598_2024_77782_MOESM1_ESM.xlsx-Table_S2-Unnamed_6

Paper: PMC11522680
